Paper: PMC6619826
Source: Rummagene, which extracts columns of genes from supplementary tables. Genes are given as human symbols even where the study used another organism, and not in the table's order.

Column: pbio.3000335.s010.docx-0-Protein_1
Caption: a secondary antibody was performed for 15 minutes at 4°C in the dark (see **S1 Table**)  List of antibodies used in flow cytometry.(DOCX)  Click here for additional data file
Genes (5): ICAM1, MCAM, PECAM1, ALCAM, ALB
